Paper: PMC2927373
Gene lists read by software from the paper's tables and supplementary files (Rummagene). Names were converted to human gene symbols, whatever the organism studied; row order is not kept.

Column: mv-v16-1736.nxml--Gene
Caption: with the Revised Cambridge Reference Sequence [5] revealed several nucleotide changes, as shown in **Table 2**  mtDNA nucleotide changes in the affected subjectD-loop12SrNATV16SrNAND1ND2CO1CO2ATP8ATP6CO3TGND3ND4ND5ND6CYB
Genes (10): C2 MT-ATP6 MT-ATP8 MT-ND1 MT-ND2 MT-ND3 MT-ND4 MT-ND5 MT-ND6 TG
